Gene lists read by software from the paper's tables and supplementary files (Rummagene). Names were converted to human gene symbols, whatever the organism studied; row order is not kept.

Genes (76): AMY1C, ANKRD33, C1QL1, CALM2, CALU, CAV1, CAVIN1, CCN2, CCND1, CDH11, CDK6, COL11A1, COL12A1, COL16A1, COL3A1, COL4A1, COL4A2, COL6A1, COL6A3, COL8A1, COL8A2, COL9A1, CPZ, CSNK1G2, CTHRC1, CTSL, EFEMP1, EIF4G2, EPYC, FNDC1, FOSB, FSTL1, GAPDH, GPC1, HMGN2, HSPA8, IGF2, IGFBP3, IGFBP7, ITGB1, ITGB5, LGMN, LOXL3, MCL1, MORF4L1, MTHFD2, MXRA5, MYH9, P3H2, P4HA1, PALM, PCBP2, PENK, PLAU, PPIC, PRSS23, PSAT1, RCN1, RFTN1, RPL5, RPLP1, RPS15A, RPS2, S100A10, SERPINH1, SOCS3, SPOCK1, THBS1, THBS2, THBS3, TMEM47, TNC, TRIB3, TSPAN4, TUBA1A, YBX1
Column: Table_1.xlsx-Supplementary_Table_1-Supplementary_Table_1_DEGs_between_patients_and_healthy_controls
Caption: and ∣logFC∣>1. We found 89 upregulated genes and 52 downregulated genes (Figure 1A and **Supplementary Table 1**)  Click here for additional data file

Genes (46): ABLIM1, AKR1C2, CHAD, CILP, CLK1, CST3, CYTL1, DDIT4, DDIT4L, ECRG4, ERRFI1, FBXO31, FOXO1, GBP2, HBG1, HBG2, HOXA5, IL17RB, LAG3, LCN2, LOXL4, LRRFIP1, MAOA, MLPH, MT1G, MT1H, PARM1, PCOLCE2, PFKFB3, PLAAT3, PON3, PPP6R2, PRG4, SCNN1A, SERPINA5, SGSM2, SLC13A5, SLC25A37, SOD3, TCEAL2, TENT5C, TF, TMOD1, TSPYL2, YTHDC1, ZNF385B
Column: Table_1.xlsx-Supplementary_Table_1-Unnamed_4
Caption: and ∣logFC∣>1. We found 89 upregulated genes and 52 downregulated genes (Figure 1A and **Supplementary Table 1**)  Click here for additional data file

Genes (94): ABHD6, ADGRG2, ADRB1, ALCAM, AMER2, ATP11C, ATP1A1, BASP1, BCL11B, BDP1, BGN, BUB1B, CBX4, CBX5, CCDC171, CCND1, CCND2, CDH11, CDK1, CENPU, CKS2, CLEC11A, COL11A1, COL1A1, COL1A2, COL5A2, CYP26B1, DAPK1, DKK2, DTL, EDIL3, ENPP1, EZH2, FKBP11, FN1, GAS1, GGH, H2BC11, HACD3, HMCN1, HOOK1, HOXD10, ID2, ID4, KDSR, LAMB1, LRATD2, LY96, MYEF2, NKX2-2, NPY1R, NR0B1, PAIP1, PAPPA, PAPSS1, PAX7, PCDH17, PCDH8, PCLAF, PEG3, PNMA2, POSTN, PPIB, PRC1, PRKCB, PRR11, PRSS35, PTPN13, RACGAP1, RBM11, RRM2, SFRP2, SLC25A6, SMN1, SORD, SOX11, SOX4, SPIN1, SPP1, SRSF7, STEAP1, TIMP1, TNFAIP6, TNFRSF10B, TOP2A, TRMT9B, TYMS, UHMK1, VRK1, WASF1, XG, ZDHHC21, ZIC2, ZSWIM6
Column: Table_1.xlsx-Supplementary_Table_3-Supplementary_Table_3_The_top_100_upregulalted_genes_in_sarcomas
Caption: and ∣logFC∣>1. We found 89 upregulated genes and 52 downregulated genes (Figure 1A and **Supplementary Table 1**)  Click here for additional data file

Genes (97): ACTA1, ACTA2, ACTG2, AHNAK2, ALCAM, AOPEP, ASPM, BAG2, BARD1, BCHE, BGN, CA12, CALD1, CAPN6, CCNE2, CDC42EP3, CDKN2A, CENPU, CKS2, CNN1, COL1A1, COL1A2, COL4A5, COL8A2, CSRP1, CTPS1, CYFIP2, DENND2B, DES, DPYSL3, DTL, EMILIN1, ENO2, FHL2, FHOD3, FLNA, FN1, GABBR2, GREM1, HEPH, HSPA2, INHBA, ITGA8, KCNMA1, KCNMB1, LMOD1, LTBP1, MICAL1, MLLT11, MYBL1, MYH11, MYL9, MYLK, NAV2, NIBAN1, NRXN3, NUCB2, NUSAP1, PCLAF, PCNA, PCP4, PDLIM3, PDLIM7, PKM, PLN, PPP1R12B, PPP1R3C, PRC1, PRPS2, PRUNE2, PTN, RAB23, RACGAP1, RAI14, RASL12, REEP1, RFC4, RRM2, SCG5, SCRG1, SHOX2, SMC4, SMTN, SULF1, TAGLN, TCEAL2, TES, TGFB1I1, TMEM158, TNC, TOP2A, TPM1, TPM2, TRAF5, TYMS, WFDC1, ZWINT
Column: Table_1.xlsx-Supplementary_Table_3-Unnamed_4
Caption: and ∣logFC∣>1. We found 89 upregulated genes and 52 downregulated genes (Figure 1A and **Supplementary Table 1**)  Click here for additional data file

Genes (94): ACTA2, ACTB, ACTG1, ADAM19, ALDOA, ANGPTL4, ARPC1B, BASP1, C1QA, C1QB, C1QC, C1R, C1orf162, C1orf54, CA12, CCN5, CD163, CD248, CD68, CD74, CLIC1, CMIP, COL4A2, COL5A1, COL6A2, CTSB, CTSC, CXCR4, CYBA, DCN, DDIT4, ERRFI1, FCER1G, FCGR2A, FHL2, FSTL1, GAS1, GLIPR1, GPX1, HAVCR2, HLA-DMA, HMOX1, HOXC6, ID3, IFI30, IFITM2, IFITM3, IGFBP4, IGFBP7, IRX3, ITGB2, KCTD5, LGALS1, LY6E, LY96, LYVE1, LYZ, MFAP5, MGST2, MS4A6A, MS4A7, MYH9, PCLAF, PDGFRB, PFN1, PLA2G7, PLAU, PLIN2, RAB23, SCG2, SLCO2B1, SLFN11, SPON1, SRGN, TAGLN, TGFBI, TGM2, THY1, TIMP1, TMSB10, TNFAIP6, TOP2A, TPM1, TPM2, TPM4, TPST2, TUBA1B, TUBA1C, TUBB, TUBB3, TYMP, TYMS, VCAN, VMP1
Column: Table_1.xlsx-Supplementary_Table_4-Supplementary_Table_4_The_top_100_upregulated_and_downregulated_genes_in_CS_compared_with_EC
Caption: and ∣logFC∣>1. We found 89 upregulated genes and 52 downregulated genes (Figure 1A and **Supplementary Table 1**)  Click here for additional data file

Genes (96): ASNS, ATF4, BGLAP, BHLHE41, CCN1, CCNL1, CCPG1, CD24, CHAD, CHRDL2, CIRBP, CNMD, COBLL1, COL27A1, COL2A1, COL8A2, COL9A2, COL9A3, COLGALT2, CRY2, CYTL1, DDIT4L, DKK1, DNAJB9, EFHD1, EGR1, EXTL1, FBXO2, FGFBP2, FGFR3, FOSB, FOXA2, FOXC1, FRZB, GLDN, GP1BB, GPC6, GPSM2, GPT2, HBA1, HBA2, HBB, HRCT1, HS3ST3A1, HSPA1B, IL17D, ITM2C, JADE1, KCNMA1, KCNS1, KLF2, LIMCH1, LMO4, MKX, MSMP, MT1E, MYO5C, NFKBIZ, NGEF, NIBAN1, P3H2, PAM, PAPSS2, PCOLCE2, PDCD4, PDGFD, PDPN, PER2, PID1, PLXNB1, PRKCZ, PSAT1, PTCH1, PTH1R, RBP4, RGMA, RXRA, S100A1, S100A13, SCIN, SCRG1, SERPINA1, SLC14A1, SLC27A2, SLC44A2, SLC7A2, SLC8A3, SLPI, SRSF6, SSTR2, STK26, TGFBR3, TIAM2, TIPARP, WFS1, ZBTB20
Column: Table_1.xlsx-Supplementary_Table_4-Unnamed_4
Caption: and ∣logFC∣>1. We found 89 upregulated genes and 52 downregulated genes (Figure 1A and **Supplementary Table 1**)  Click here for additional data file

Paper: PMC8461174
